Paper: PMC9804033
Gene lists read by software from the paper's tables and supplementary files (Rummagene). Names were converted to human gene symbols, whatever the organism studied; row order is not kept.

Column: jovi-22-13-9_s001.xlsx-Sheet1-Unnamed_16
Caption: some viewing positions but significant neural FID for other VPs (Figures 6 and 8, **Supplementary Table S1**)  Supplement 1
Genes (9): RPS21, RPS20, RPS26, RPS19, RPS23, RPS25, RPS28, RPS24, RPS27
